Source: Rummagene, which extracts columns of genes from supplementary tables. Genes are given as human symbols even where the study used another organism, and not in the table's order.

Genes (7): CACNA1D, CACNA1H, CLCN2, CYP11B1, CYP17A1, HSD11B2, KCNJ5
Column: 40618_2025_Article_2633.nxml-Table_1-Germinal_mutations_gene

Paper: PMC12602608
